Paper: PMC11044240
Source: Rummagene, which extracts columns of genes from supplementary tables. Genes are given as human symbols even where the study used another organism, and not in the table's order.

Column: ao4c00200.nxml-Table_1-cDEGs
Genes (27): ATF3 CCL3 CD83 CDKN1A CXCL2 CXCL8 DDIT4 DUSP1 DUSP2 EGR1 FOS G0S2 IER3 IL1B JUN JUNB NFKBIA NFKBIZ OSM PPP1R15A PTGS2 RGS1 SOD2 TNF TNFAIP3 TNFRSF17 ZFP36
